Paper: PMC7758449
Source: Rummagene, which extracts columns of genes from supplementary tables. Genes are given as human symbols even where the study used another organism, and not in the table's order.

Column: fmolb-07-599110.nxml--Gene_markers
Caption: correlated with KLHL5 (P < 0.0001; Figures 4A–H), which was also corroborated by GEPIA (**Table 3**)  Correlation between KLHL5 expression and gene markers of monocyte, M1 macrophage, and M2 macrophageGene markersCD86CD115(CSF1R)CCL2CD68IL10INOS(NOS2)IRF5CPX2(PTGS2)CD163VSIG4MS4A4A
Genes (42): CD3D, KIR3DL1, HLA-DRA, KIR2DL4, CD8A, CD19, CTLA4, STAT1, CCR8, STAT5A, GATA3, STAT6, KIR3DL3, FOXP3, STAT4, IL10, CCR7, VSIG4, KIR3DL2, CD86, CD79A, HLA-DPA1, IL13, CCL2, CD163, IRF5, KIR2DS4, CD8B, CD2, KIR2DL3, STAT5B, GZMB, IL21, CD68, IL17A, HLA-DQB1, KIR2DL1, MS4A4A, CD3E, LAG3, STAT3, BCL6

Column: fmolb-07-599110.nxml--Unnamed_1
Genes (8): MS4A4A, IL10, CD163, CD68, IRF5, CCL2, CD86, VSIG4
